Paper: PMC13768829
Source: Rummagene, which extracts columns of genes from supplementary tables. Genes are given as human symbols even where the study used another organism, and not in the table's order.

Column: MEC-35-e70660-s002.pdf-7-Trial; MEC-35-e70660-s001.xlsx-5_Sourcing-FosterT-Tadpoles-Trial
Genes (5): RPS24, RPS28, RPS26, CRIM1, RPS23

Column: MEC-35-e70660-s001.xlsx-15_Clutches_w1-w2_FosterT-Trial
Genes (5): RPS26, CRIM1, RPS29, RPS23, RPS24
